Paper: PMC7768510
Gene lists read by software from the paper's tables and supplementary files (Rummagene). Names were converted to human gene symbols, whatever the organism studied; row order is not kept.

Column: jpm-10-00258.nxml--Unnamed_0
Caption: into clinics for the whole-body treatment of SMA, DMD and XLMTM congenital myopathy. Nonetheless, **Table 1**  Summary of current body-wide and central nervous system (CNS)-targeted adeno-associated virus (AAV)-mediated gene replacement therapy clinical trials for neuromuscular diseases, as reported in ClinicalTrials.govDISEASEDMDSMAXLMTMPompeDanonLGMD2EBatten diseaseGSD1a
Genes (5): DMD, SMN1, MTM1, G6PC1, SGCB
